Gene lists read by software from the paper's tables and supplementary files (Rummagene). Names were converted to human gene symbols, whatever the organism studied; row order is not kept.

Genes (5): COL1A1 COL3A1 LITAF SEPHS1 ZBTB20
Column: 1672-9145-2025-57-7-1106.nxml--Gene

Paper: PMC12368013
